Source: Rummagene, which extracts columns of genes from supplementary tables. Genes are given as human symbols even where the study used another organism, and not in the table's order.

Genes (55): CD27 SPIB MICAL3 MYC CLEC9A CD79B STAT5B HVCN1 FCRL2 NCF1 FCRL4 SOX5 CCL21 FCRL5 CCNA2 ARHGAP25 CR2 CD180 BLK NIBAN3 SORL1 TXNIP TCL1A P2RY10 BACH2 RUNX2 AKNA TLR9 HLA-DQA1 HLA-DOB FCRL1 ADAM28 ENPP1 ZCCHC2 TAGAP CLEC17A AICDA MS4A1 FCRL3 STAP1 GNG7 STAT5A FCRLA CD22 CD19 RUBCN CDKN3 SP100 CYBB FCER1A PNOC CD38 HDAC9 TNFRSF17 CLCN5
Column: BMRI2020-8851437.nxml--Variables
Caption: prognostic factor. Thus, the correlation between GNPNAT1 and B cell marker genes was notable. **Table 7**  Correlation analysis between GNPNAT1 and B cell markers in TCGA-LUAD cohortCorActivated B cellGNG7HLA-DOBCLEC9ABLKCLECL1SPIBMS4A1AKNAARHGAP25MICAL3CD79BCLEC17ACD19CD27FCRL2CR2TNFRSF17TCL1ACD180CCL21BACH2PNOCADAM28CD38Immature B cellCD22TXNIPFCRL1HLA-DQA1FAM129CSTAP1HVCN1FCRL3TAGAPNCF1BFCRLANCF1KIAA0226ZCCHC2HDAC9CYBBP2RY10FCRL5SP100Memory B cellCDKN3CCNA2FCER1AMYCENPP1RUNX2STAT5AFCRL4SOX5SORL1STAT5BCLCN5AICDATLR9

Paper: PMC7648248
